Source: Rummagene, which extracts columns of genes from supplementary tables. Genes are given as human symbols even where the study used another organism, and not in the table's order.

Genes (13): CD160, CD4, CD44, CD8A, IFNA1, IL10, IL17A, IL2, IL2RB, IL7R, KLRG1, SELL, TNF
Column: DataSheet_1.docx-0-Marker
Caption: The antibodies used in the present study are listed in **Supplemental Table 1**  Click here for additional data file

Paper: PMC8546172
